Gene lists read by software from the paper's tables and supplementary files (Rummagene). Names were converted to human gene symbols, whatever the organism studied; row order is not kept.

Genes (11): SRC, TEC, PKN2, LYN, GCK, FRK, MAP3K1, OSR1, MAP2K2, EGFR, CSK
Column: NIHMS624694-supplement-1.pdf-0-HER3_ErbB3
Caption: previously reported Src-family inhibitors: KIN001-111(A-770041)(1)29, KIN001-051 (2)30,31, (Fig. 1a) dasatinib32, bosutinib33 and KIN001-30 (3), (**Supplementary Results**)

Genes (9): PKN1, GSK3B, MAPKAPK3, PRKDC, MST1, TNK2, PIK3C3, PI4KB, MAP3K2
Column: NIHMS624694-supplement-1.pdf-3-MAP3K5
Caption: previously reported Src-family inhibitors: KIN001-111(A-770041)(1)29, KIN001-051 (2)30,31, (Fig. 1a) dasatinib32, bosutinib33 and KIN001-30 (3), (**Supplementary Results**)

Genes (17): MAP2K1, SNRK, MTOR, TP53RK, MST1R, PRKDC, TBK1, PAK2, RPS6KC1, NEK2, STK11, PTK2, SMG1, FER, MAP2K4, IRAK1, MAP2K7
Column: NIHMS624694-supplement-1.pdf-9-PRP4
Caption: previously reported Src-family inhibitors: KIN001-111(A-770041)(1)29, KIN001-051 (2)30,31, (Fig. 1a) dasatinib32, bosutinib33 and KIN001-30 (3), (**Supplementary Results**)

Genes (13): PRKAA2, CDK10, ATR, MYLK, MERTK, STK25, MELK, ILK, PTK2B, STK26, PAN3, PIK3CA, ARAF
Column: NIHMS624694-supplement-1.pdf-10-CK1d_CK1e
Caption: previously reported Src-family inhibitors: KIN001-111(A-770041)(1)29, KIN001-051 (2)30,31, (Fig. 1a) dasatinib32, bosutinib33 and KIN001-30 (3), (**Supplementary Results**)

Paper: PMC4232461
